Paper: PMC12434778
Source: Rummagene, which extracts columns of genes from supplementary tables. Genes are given as human symbols even where the study used another organism, and not in the table's order.

Column: bmjresp-12-1-s001.docx-0-Gene_locus
Genes (5): FTO, GNPDA2, TMEM18, BDNF, MC4R

Column: bmjresp-12-1-s001.docx-2-Genetic_variant
Genes (6): BDNF, MC4R, GNPDA2, CHRNA3, TMEM18, FTO
